Paper: PMC5447371
Source: Rummagene, which extracts columns of genes from supplementary tables. Genes are given as human symbols even where the study used another organism, and not in the table's order.

Column: mmc2.xlsx-comparison_GeneChip_PCR-PCR_validation_of_GeneChip_results
Caption: Supplementary material
Genes (5): ATF4, DMP1, FABP4, SFRP2, TNFRSF19
